Source: Rummagene, which extracts columns of genes from supplementary tables. Genes are given as human symbols even where the study used another organism, and not in the table's order.

Genes (32): BEST3 BMPER CDIN1 CFB CHST8 CNGB3 CSNK1A1 ENTREP2 FABP1 FHAD1 FYB1 GABRG1 GREB1 HLA-DRA LRRC17 LRWD1 MEIG1 NEK1 OR2AE1 PRR12 PTPRB RPS16 RPS6KA2 SBSN SLC44A4 SLC6A18 SLC7A13 TIMM50 TMEM225B TSBP1 WHR1 ZNF844
Column: v1.xml-Table_1-GENE

Paper: PMC6486401
